Source: Rummagene, which extracts columns of genes from supplementary tables. Genes are given as human symbols even where the study used another organism, and not in the table's order.

Genes (1401): AAAS AARS1 ABCA4 ABCA7 ABCB7 ABCC8 ABCC9 ABCD1 ABCD4 ABHD5 ACAD9 ACADM ACADS ACADSB ACAT1 ACBD6 ACD ACO2 ACP5 ACSF3 ACSL4 ACTA1 ACTB ACTG1 ACTL6B ACY1 ADA ADAMTS10 ADAMTSL2 ADAR ADCY5 ADGRG1 ADNP ADSL AFF3 AFG2A AFG2B AFG3L2 AGA AGBL5 AGL AGO1 AGO2 AGRN AHCY AHDC1 AHI1 AHSG AIFM1 AIMP1 AIMP2 AIPL1 AKT3 ALB ALDH18A1 ALDH3A2 ALDH4A1 ALDH5A1 ALDH6A1 ALDH7A1 ALDOB ALG1 ALG11 ALG12 ALG13 ALG14 ALG2 ALG3 ALG6 ALG8 ALMS1 ALOX12B ALOXE3 AMT ANK2 ANKH ANKRD11 ANO10 ANO5 AP1G1 AP2S1 AP4S1 AP5Z1 APC APOE APTX AQP2 AR ARF1 ARFGEF1 ARG1 ARHGEF18 ARID1A ARID1B ARL13B ARMC9 ARNT2 ARSA ARSL ARV1 ARX ASAH1 ASCC1 ASH1L ASL ASNS ASPA ASPM ASS1 ASTN1 ASXL1 ASXL3 ATAD3A ATG7 ATIC ATL1 ATM ATN1 ATP13A2 ATP1A1 ATP1A2 ATP1A3 ATP2A2 ATP5F1E ATP6V0A1 ATP7B ATP8A2 ATR ATRIP ATRX AUH AUTS2 B3GALNT2 B3GALT6 B3GLCT B4GALNT1 B4GALT7 B9D1 BBIP1 BBS1 BBS10 BBS12 BBS2 BBS4 BBS5 BBS7 BCHE BCKDHA BCKDHB BCKDK BCL11A BCOR BCORL1 BCS1L BEST1 BLM BLTP1 BMP4 BOLA3 BPTF BRAF BRAT1 BRCA1 BRCA2 BRF1 BRIP1 BRPF1 BSCL2 BSND BTD BUB1B C12orf57 CA4 CACNA1A CACNA1B CACNA1C CACNA1D CACNA1E CACNA1G CACNA2D2 CACNG7 CAD CAMK2A CANT1 CAPN3 CAPZA2 CARS2 CASK CASR CBL CBS CC2D1A CC2D2A CCBE1 CCDC88C CCNA2 CCND2 CDC42BPB CDC45 CDH15 CDH23 CDHR1 CDK10 CDK13 CDK5RAP2 CDK8 CDKL5 CDT1 CENPE CENPF CEP120 CEP135 CEP152 CEP164 CEP290 CEP41 CEP63 CEP83 CEP85L CERKL CERS1 CERT1 CHAMP1 CHAT CHD2 CHD3 CHD4 CHD7 CHD8 CHKB CIB2 CIC CKAP2L CLCN2 CLCN4 CLCN6 CLCNKB CLIC2 CLN3 CLN5 CLN6 CLN8 CLP1 CLPB CLRN1 CLTC CLTCL1 CNGA1 CNGB1 CNKSR2 CNOT3 CNTNAP1 CNTNAP2 COA8 COASY COG4 COG6 COG7 COG8 COL11A2 COL13A1 COL18A1 COL1A1 COL1A2 COL2A1 COL4A2 COL9A2 COL9A3 COLQ COPB2 COQ2 COQ4 COQ8A COX10 COX14 COX15 COX20 COX4I2 COX7B CP CPA6 CPAP CPE CPLANE1 CPS1 CRB1 CRB2 CRBN CREBBP CRIPTO CRLF1 CRPPA CRX CSDE1 CSNK2A1 CSPP1 CSTB CTBP1 CTC1 CTCF CTNNB1 CTNND1 CTSA CTSF CUL4B CUX2 CWF19L1 CYB5R3 CYFIP2 CYP24A1 CYP27A1 CYP2U1 D2HGDH DARS1 DARS2 DBT DCAF17 DCC DCHS1 DCPS DCX DDB1 DDC DDHD2 DDOST DDR2 DDX11 DDX3X DDX54 DEAF1 DEGS1 DEPDC5 DHCR7 DHDDS DHPS DHTKD1 DHX30 DHX37 DIAPH1 DICER1 DKC1 DLAT DLG4 DLL3 DMD DMPK DMXL2 DNA2 DNAJC12 DNAJC21 DNAJC6 DNM1 DNM1L DNMT3A DNMT3B DOCK3 DOCK6 DOCK7 DOCK8 DONSON DPAGT1 DPF2 DPH1 DPM1 DPM2 DPYD DPYS DPYSL5 DSG4 DST DUOX2 DUOXA2 DYM DYNC1H1 DYNC1I2 DYNC2H1 DYNC2LI1 DYRK1A EARS2 EBF3 EBP ECE1 ECHS1 EDEM3 EDN3 EDNRB EEF1A2 EFTUD2 EHMT1 EIF2AK3 EIF3F ELAC2 ELN ELP2 ELP4 EMC10 EOGT EP300 EPG5 ERBB2 ERBB4 ERCC1 ERCC2 ERCC3 ERCC4 ERCC5 ERCC6 ERCC8 ERF ESCO2 ETFB ETHE1 EVC EVC2 EXOSC3 EXOSC8 EXOSC9 EXT2 EXTL3 EYS EZH2 FA2H FAM161A FANCA FANCC FANCD2 FANCE FANCF FANCG FANCI FANCL FANCM FARS2 FASTKD2 FAT4 FBN1 FBP1 FBXL3 FBXL4 FBXO11 FDXR FERRY3 FGD1 FGF12 FGF13 FGF8 FGFR1 FGFR2 FGFR3 FH FIG4 FKRP FKTN FLCN FLNA FLVCR1 FOXE1 FOXG1 FOXI1 FOXP1 FOXRED1 FRAS1 FREM2 FRRS1L FSCN2 FTCD FXR1 G6PC3 GABBR2 GABRA1 GABRB1 GABRB2 GABRB3 GABRG2 GAD1 GALC GALE GALT GAMT GAN GATA4 GATA6 GATAD2B GATM GBA1 GBA2 GBE1 GCDH GCH1 GCK GCSH GDF6 GDNF GFAP GFER GFM1 GFM2 GHR GJA1 GJA5 GJB1 GJB2 GJB3 GJB4 GJB6 GJC2 GK GLB1 GLDC GLI3 GLIS3 GLRB GLYCTK GMPPB GNAO1 GNAS GNB1 GNB5 GNE GNPTAB GNPTG GP1BB GPAA1 GPC3 GPHN GPI GPR161 GPSM2 GPT2 GRIA1 GRIA3 GRIN1 GRIN2A GRIN2B GRIN2D GRIP1 GRN GSS GTF2H5 GTPBP2 GUCY2D GUSB GYS2 H1-4 H3-3A HACE1 HADH HADHA HADHB HARS1 HAX1 HBA1 HBA2 HCN4 HDAC8 HECW2 HEPACAM HEPHL1 HERC2 HES7 HESX1 HEXA HEXB HGSNAT HINT1 HIVEP2 HK1 HLCS HMGCL HNF1B HNF4A HNRNPH2 HNRNPK HNRNPR HNRNPU HPD HPDL HRAS HSD17B10 HSD17B4 HSPG2 HTRA2 HUWE1 HYLS1 IARS1 IBA57 IDUA IER3IP1 IFIH1 IFT140 IFT172 IFT27 IFT54 IFT74 IKBKG IMPDH1 IMPG2 INPP5E INPP5K INS INSR INTS1 INVS IQCB1 IQSEC2 IRF2BPL ITGA7 ITGB3 ITGB6 ITPA ITPR1 ITSN1 IVD IYD JAG1 KANSL1 KARS1 KAT5 KAT6A KAT6B KAT8 KCNAB2 KCNB1 KCNC1 KCND3 KCNH1 KCNJ1 KCNJ10 KCNJ11 KCNJ16 KCNK3 KCNQ2 KCNQ3 KCNT1 KCNT2 KCTD3 KCTD7 KDM2B KDM5B KDM5C KDM6A KDM6B KIAA0586 KIAA0753 KIDINS220 KIF11 KIF1A KIF1B KIF1C KIF5A KIF5C KIF7 KIFBP KIT KIZ KLHL7 KLLN KMT2A KMT2D KMT2E KMT5B KNL1 KPTN KRAS KRT81 KRT86 KYNU LAMA1 LAMA2 LAMB2 LAMC3 LARP7 LARS1 LAS1L LBR LCA5 LDHD LEMD3 LEPR LGI4 LHX4 LIAS LIG4 LINS1 LIPA LIPT1 LIPT2 LMBRD1 LMNA LMNB2 LONP1 LRP2 LRP5 LRPPRC LSS LTBP2 LYST LZTFL1 LZTR1 MADD MAGEL2 MAGT1 MAK MAN1B1 MAN2B1 MANBA MAP1B MAP2K1 MAP3K7 MAPK1 MAPK8IP3 MARS1 MARS2 MASP1 MAT1A MBD5 MC2R MCCC1 MCCC2 MCM4 MCOLN1 MCPH1 MECP2 MED12 MED13L MED17 MED23 MEF2C MEIS2 MERTK METTL23 MFN2 MFSD8 MICU1 MIPEP MITF MKKS MKS1 MLC1 MLYCD MMAA MMAB MMACHC MMADHC MMUT MN1 MOCS1 MOCS2 MOGS MORC2 MPDZ MPI MPLKIP MPV17 MRAP MRE11 MRPS2 MRPS22 MRPS34 MSTO1 MTFMT MTHFD1 MTHFR MTO1 MTOR MTR MTRFR MTRR MVK MYCN MYH3 MYH7 MYO7A MYO9A MYT1L NAA10 NAA15 NACC1 NAGA NAGLU NALCN NANS NARS1 NARS2 NBAS NBN NCAPD2 NCAPD3 NCOR1 NDE1 NDP NDUFA9 NDUFAF1 NDUFAF2 NDUFAF3 NDUFAF5 NDUFAF6 NDUFB3 NDUFB9 NDUFS1 NDUFS2 NDUFS3 NDUFS4 NDUFS7 NDUFS8 NDUFV1 NDUFV2 NEB NEDD4L NEK2 NEMF NEXMIF NF1 NFIA NFIX NFU1 NGLY1 NIPBL NKX2-1 NKX2-5 NKX6-2 NMNAT1 NODAL NOTCH1 NOTCH3 NPC1 NPC2 NPHP1 NPHP3 NPHP4 NPR2 NR2E3 NR2F1 NRAS NRL NRXN1 NRXN3 NSD1 NSMCE3 NT5C2 NTRK1 NUBPL NUDT2 NUP107 OCA2 OCLN OFD1 OPA1 OPA3 ORC1 ORC6 OSGEP OTC OTUD5 OTUD6B OXTR P3H1 PACS1 PACS2 PAFAH1B1 PAFAH1B3 PAH PALB2 PAM16 PANK2 PAPSS2 PARN PAX2 PAX3 PAX6 PBX1 PC PCCA PCCB PCDH12 PCDH15 PCDH19 PCGF2 PCK1 PCNT PCYT1A PCYT2 PDE10A PDE6A PDE6B PDGFRB PDHA1 PDHB PDHX PDX1 PEPD PEX1 PEX10 PEX11B PEX12 PEX16 PEX19 PEX2 PEX26 PEX6 PEX7 PGAP1 PGAP2 PGAP3 PGM1 PGM3 PHF3 PHF6 PHGDH PHKG2 PHOX2B PHYH PIBF1 PIEZO1 PIEZO2 PIGA PIGB PIGG PIGH PIGK PIGL PIGN PIGO PIGP PIGQ PIGS PIGT PIGV PIGW PIK3CA PISD PITX2 PITX3 PLA2G6 PLEKHG2 PLK4 PLOD3 PLP1 PLPBP PLXNA1 PMM2 PMP22 PMPCA PMPCB PNKP PNP PNPLA6 PNPO PNPT1 POC1A POGZ POLG POLR1C POLR2A POLR3A POLR3B POMGNT1 POMGNT2 POMK POMT1 POMT2 POR POU1F1 POU3F3 PPARG PPM1D PPOX PPP1CB PPP2R1A PPP2R5D PPT1 PQBP1 PRDM16 PRDX1 PREPL PRF1 PRICKLE1 PRKAR1A PRKCG PRKN PRKRA PRMT7 PROC PROKR2 PROM1 PROP1 PRORP PRPH2 PRRT2 PRSS12 PRUNE1 PSAP PSAT1 PSEN1 PSEN2 PSMB8 PSPH PTCH1 PTCH2 PTEN PTPN11 PTPN23 PTRH2 PTS PUF60 PURA PUS1 PUS3 PYCR1 PYCR2 QARS1 QRICH1 RAB11B RAB18 RAB23 RAB27A RAB3GAP1 RAB3GAP2 RABL6 RAC1 RAD50 RAD51 RAD51C RAF1 RARS1 RARS2 RASA1 RB1 RBBP8 RBFOX1 RBM8A RBP3 RCBTB1 RDH11 RDH12 RECQL4 RELN RERE RET RFT1 RHO RHOBTB2 RIPPLY2 RIT1 RLBP1 RMND1 RNASEH2A RNASEH2B RNASEH2C RNF213 ROM1 ROR2 RORA RORB RP1 RP2 RPE65 RPGRIP1 RPGRIP1L RPS19 RRM2B RTEL1 RTN4IP1 RTTN RUBCN RUSC2 RXYLT1 RYR1 RYR2 SACS SAG SAMD9 SAMHD1 SAR1B SARS2 SATB1 SATB2 SBDS SBF1 SCAF4 SCARB2 SCN1A SCN1B SCN2A SCN3A SCN4A SCN8A SCN9A SCO1 SCO2 SCUBE3 SCYL1 SDCCAG8 SDHA SDHB SEC23B SEMA4A SEPSECS SERAC1 SETBP1 SETD1A SETD2 SETD5 SFXN4 SGPL1 SGSH SH2B1 SHANK2 SHANK3 SHH SHMT2 SIGMAR1 SIL1 SIM2 SIX3 SKIC3 SLC12A1 SLC12A2 SLC12A6 SLC13A5 SLC16A1 SLC16A2 SLC17A5 SLC18A2 SLC19A3 SLC1A2 SLC1A4 SLC25A1 SLC25A15 SLC25A19 SLC25A20 SLC25A46 SLC26A4 SLC29A3 SLC2A1 SLC2A10 SLC2A2 SLC35A1 SLC35A2 SLC35A3 SLC35C1 SLC36A2 SLC39A8 SLC3A1 SLC45A1 SLC46A1 SLC5A6 SLC6A1 SLC6A19 SLC6A3 SLC6A5 SLC6A8 SLC6A9 SLC7A14 SLC7A7 SLC9A6 SLX4 SMAD4 SMARCA2 SMARCA4 SMARCAL1 SMARCB1 SMARCC2 SMARCD1 SMARCE1 SMC1A SMO SMPD1 SMPD4 SMS SNAP25 SNAP29 SNIP1 SNX27 SOD1 SON SOS1 SOS2 SOST SOX2 SOX3 SOX5 SPART SPAST SPATA7 SPECC1L SPEN SPG11 SPG21 SPG7 SPINK5 SPOP SPR SPRED2 SPTAN1 SPTBN2 SRCAP SRD5A3 ST3GAL5 STAC3 STAG1 STAMBP STAR STIL STRA6 STRADA STUB1 STX1B STXBP1 SUCLA2 SUFU SUMF1 SUOX SURF1 SYN1 SYNE1 SYNGAP1 SZT2 TAF1 TAF1C TANC2 TANGO2 TARS2 TBC1D24 TBCD TBCE TBCK TBL1XR1 TBR1 TBX1 TBX22 TCF12 TCF20 TCF4 TCN2 TCOF1 TCTN1 TCTN2 TCTN3 TDP2 TECPR2 TELO2 TERT TET3 TFE3 TFG TG TGDS TGFB1 TGFBR2 TGIF1 TGM6 TH THOC6 THRA THRB TINF2 TK2 TLK2 TMCO1 TMEM107 TMEM126B TMEM138 TMEM216 TMEM231 TMEM237 TMEM67 TMEM70 TMEM94 TMPRSS6 TMX2 TNPO2 TNR TOE1 TOMM40 TOR1A TP53 TPI1 TPO TPP1 TPR TRAF7 TRAIP TRAPPC11 TRAPPC2 TRAPPC4 TRAPPC6B TRAPPC9 TREM2 TREX1 TRIM32 TRIM37 TRIO TRIP12 TRIP13 TRIT1 TRMT1 TRMT10A TRMT5 TRNT1 TRPM1 TRPM3 TRPV4 TRRAP TSC2 TSEN2 TSEN54 TSFM TSHB TSHR TTC19 TTC5 TTC8 TTN TUB TUBA1A TUBB TUBB2A TUBB3 TUBB4A TUBG1 TUBGCP2 TUBGCP4 TUBGCP6 TULP1 TUSC3 TWNK TXN2 TXNRD2 TYMP UBA5 UBE2A UBE3A UBTF UFSP2 UGDH UGP2 UGT1A1 UMPS UNC80 UPB1 UPF1 UPF3B USB1 USH1C USH1G USH2A USP9X VAMP1 VARS2 VCP VIPAS39 VMA22 VPS13B VPS33B VPS37A VPS41 VPS4A VPS53 VRK1 WAC WARS2 WASF1 WASHC4 WDPCP WDR11 WDR19 WDR26 WDR35 WDR37 WDR45 WDR62 WFS1 WRAP53 WT1 WWOX XPA XPC XRCC2 XRCC4 YARS2 YIF1B YWHAG ZBTB18 ZBTB20 ZC4H2 ZDHHC15 ZDHHC9 ZEB2 ZFYVE26 ZIC2 ZMIZ1 ZMYND11 ZNF142 ZNF292 ZNF335 ZNF408 ZNF462 ZNF513 ZNHIT3 ZSWIM6
Column: Table1.xlsx-GDD_genotypic_diversity-Gene; Table1.xlsx-GDD_genotypic_diversity-Gene_ENSG

Genes (274): ABCD1 ACADS ACTB ADA ADNP AGL AIMP1 ALB ALDH5A1 ALG12 ALG6 ALG8 ALMS1 ALOX12B ANKRD11 ASNS ASPA ASS1 ASXL1 ATP1A1 B4GALNT1 B4GALT7 BBS10 BBS12 BBS5 BCKDHA BCS1L CACNA1A CACNA1D CAPN3 CAPZA2 CARS2 CDHR1 CDK13 CDK5RAP2 CDKL5 CDT1 CEP120 CEP164 CEP41 CERS1 CLRN1 CLTCL1 CNGA1 CNTNAP1 CNTNAP2 COG4 COG8 COL18A1 COL1A1 COL4A2 COX20 CPAP CRB1 CRB2 CREBBP CSNK2A1 CSPP1 DBT DCAF17 DCHS1 DDHD2 DDX3X DHTKD1 DKC1 DMXL2 DNAJC6 DNM1L DOCK3 DONSON DPH1 DUOXA2 DYNC2LI1 EBP EFTUD2 EIF3F ELAC2 ERCC6 ETHE1 EXOSC3 EXT2 FAM161A FANCC FANCL FANCM FARS2 FBXL4 FBXO11 FH FKTN FRAS1 GBA1 GBE1 GFAP GFM1 GJA5 GJB4 GNB5 GNE GNPTAB GPR161 GRIA1 GRIN2B GRIP1 HCN4 HDAC8 HMGCL HNRNPU HOMER2 HSD17B4 HTRA2 IARS1 IBA57 IDUA ITGA7 ITPR1 IVD IYD KARS1 KAT6A KCND3 KCNQ3 KCNT2 KCTD7 KIF1C KIF5A KIF7 KIT KMT2A KMT2D KYNU LAMA1 LCA5 LEMD3 LIAS LIPA LTBP2 LZTR1 MAK MAN1B1 MANBA MCPH1 MFN2 MFSD8 MICU1 MMAB MTFMT MTHFR MTOR MTRFR MTRR MYO9A NAGLU NARS2 NBAS NDUFA9 NDUFAF3 NDUFAF5 NDUFS4 NF1 NFU1 NKX2-5 NMNAT1 NOTCH3 NPC1 NPC2 NPHP3 NRXN3 NUBPL OPA1 OTC PACS1 PANK2 PARN PC PCDH15 PCDH19 PDE6A PEX16 PHF3 PIGK PIGL PIGO PIGT PIGW PMP22 PNKP PNPO PNPT1 POGZ POLR1C POLR3A POMGNT1 PPP2R1A PRMT7 PRPH2 PSAP PSEN2 PTCH1 PTPN11 PUF60 RAB3GAP1 RAD50 RAD51C RARS2 RBFOX1 RBP3 RELN RET RIPPLY2 ROM1 RPE65 RPS19 RTEL1 SARS2 SCAF4 SCO2 SDHB SEC23B SETD1A SHANK2 SHH SIX3 SLC13A5 SLC18A2 SLC25A1 SLC25A46 SLC2A2 SLC39A8 SLC5A6 SLC6A8 SLC6A9 SMAD4 SMC1A SMS SOD1 SON SOX3 SPINK5 SPRED2 STIL SUOX SURF1 TBC1D24 TCF20 TCF4 TDP2 TG TGFBR2 TMEM231 TNR TPP1 TRIT1 TRMT1 TRMT5 TRPV4 TSFM TTC19 TUB TUBGCP6 TUSC3 TYMP UGT1A1 UPB1 UPF1 UPF3B USH1C WARS2 WDR19 WT1 YARS2 ZBTB18 ZNF142 ZNF335
Column: Table6.xlsx-MCL_clusters_specific_cluster4-protein_name

Genes (179): ABCA4 ABCC8 ACADM ACADSB ACO2 ACSF3 ACY1 ADAR AFG2A AFG2B AHI1 ALDOB ALOXE3 ANK2 ANO10 ANO5 APC AR ARSA ARX ASAH1 ASL ASPM ATM ATP7B ATR ATRX BBS1 BBS7 BCHE BEST1 BRCA1 BRCA2 BRPF1 BSND BTD CDH23 CEP290 CNGB1 COQ8A CP CPA6 CPLANE1 CYP27A1 DEPDC5 DHCR7 DLG4 DMD DPAGT1 DPYD DST DUOX2 DYNC2H1 ECHS1 EHMT1 ELP4 EP300 EVC2 EXOSC8 EYS FA2H FANCA FANCG FANCI FBN1 FLCN FOXE1 FTCD GALC GALT GAN GATA4 GATM GCDH GDNF GHR GJB2 GLDC GLI3 GMPPB GUCY2D HADHA HERC2 HES7 HEXA HGSNAT HLCS HPDL IFIH1 IFT74 IMPG2 KANSL1 KCNJ1 KCNT1 KIAA0586 LAMA2 LARP7 LRP5 MADD MCCC1 MCCC2 MECP2 MITF MKKS MKS1 MMAA MRE11 MVK MYH7 MYO7A NAGA NBN NDUFAF2 NDUFB3 NEB OCA2 OFD1 OXTR PAH PAX6 PCCA PCCB PDE6B PDX1 PEX1 PEX11B PEX6 PHOX2B PHYH PIEZO1 PMM2 POLG PPOX PREPL PRF1 PRKN PROC PROKR2 PROP1 PRRT2 PTEN PTPN23 PURA RBM8A RECQL4 RNASEH2B RYR1 RYR2 SACS SBDS SCN1A SCN9A SDHA SGSH SLC12A1 SLC26A4 SLC36A2 SLC3A1 SLC6A19 SMPD1 SPG7 SPTAN1 SYNE1 TERT TINF2 TMEM107 TMEM126B TMEM67 TPO TRIM32 TRPM1 TTN TUBB3 UNC80 USH2A VCP WDR45 WFS1 WWOX
Column: Table6.xlsx-MCL_clusters_shared_clust_4_14-protein_name

Genes (80): ACAD9 ADSL ALDH3A2 ALG1 AP5Z1 APOE ARID1B ATP5F1E B3GALNT2 BLM BMP4 BRIP1 BUB1B CACNA1B CC2D2A CDC42BPB CDC45 CEP63 CERKL CERT1 CLPB COASY COL11A2 CPS1 DMPK DNA2 DNM1 DPYS EDN3 EEF1A2 ERCC2 FANCE FANCF FKRP FOXG1 GABRB3 GJA1 GPI GPSM2 H3-3B IQCB1 IQSEC2 KCNQ2 KDM2B KIAA0753 KIF5C KRT81 KRT86 LMNA MERTK MOCS2 NDUFB9 NKX2-1 PEX10 PEX2 PPP2R5D PRDX1 PRKAR1A PUS3 RAB11B RDH12 RPGRIP1L SCN4A SHMT2 SIL1 SLC6A1 SPTBN2 SRD5A3 STAC3 SYNGAP1 TBCE TRAPPC6B TRAPPC9 TSC2 TSHR TTC8 TUBB2A UBE3A ZFYVE26 ZIC2
Column: Table6.xlsx-MCL_cluster_specific_cluster14-protein_name

Paper: PMC10543689 (part 2 of 2)
